Paper: PMC9434630
Gene lists read by software from the paper's tables and supplementary files (Rummagene). Names were converted to human gene symbols, whatever the organism studied; row order is not kept.

Column: ao2c02720.nxml--Unnamed_0
Caption: extinction coefficient (ε) of these synthesized disperse dyes in various solvents are shown in **Table 2**  Absorption Maximum Wavelength and Molar Extinction Coefficient of the Synthesized Dyes in Various SolventsdyeD1D2D3D4D5D6D7D8D9D10D11D12
Genes (7): ACKR2, CENPX, DIO2, DIO3, MAB21L3, UBA7, USE1
